Paper: PMC9732137 (part 3 of 14)
Source: Rummagene, which extracts columns of genes from supplementary tables. Genes are given as human symbols even where the study used another organism, and not in the table's order.

Column: mmc2.xlsx-KIRC-gene
Caption: Supplementary data 2
Genes (1706): MASP1, MT1H, GSTM3, XAGE2, PROC, BPI, APOC1, CELA2A, PRF1, BIRC7, LRRC52, SCN7A, CTLA4, CACNA1S, GRIK2, SERPINA4, NCOR2, VWA5B1, AGBL4, FAM151A, GAPT, FAM181B, CFAP95, MAP3K15, ARHGAP22, RFX8, SHOC1, OR13C2, CRIPTO3, COL6A5, MFSD6L, CCK, PRL, S100A14, RGSL1, PCLAF, ATP12A, CD80, HS3ST2, APOL1, ATP6V1C2, GMPR, KLHL6, LGALS12, FGB, IGFBP1, ARL4D, NIPAL1, NKX2-2, UBD, DDX25, MYL2, ANGPTL7, CLDN11, ITGB6, FBXO2, B4GALNT4, RIMKLA, KIAA1210, PAH, RBMY1D, SPDYC, ZNF705D, SLC12A1, RPS6KA6, HLA-DQB2, TRPM5, ACKR3, NR2E1, MS4A6A, TUBA3D, FOXN1, KLHL40, RAB25, MYLK3, TCEAL2, CD2, APOBEC3H, PRODH2, CXCR3, PITX3, KRABD3, PTTG1, MMP11, GZMA, ENPP3, SLC28A2, GAL3ST4, KCNE3, ERMP1, TENT5D, SALL3, RHOH, CST2, MAP3K7CL, PSORS1C1, STAMBPL1, LRRTM4, CPA4, PSG1, LAIR1, LHFPL2, HAND2, DAZ1, MYH2, GATA3, AVP, CLEC1B, PTPRN, EPHA5, MYH7, CAV3, SLC38A3, MRLN, GCGR, SAGE1, GAD2, PLCL1, TNFSF9, CD70, FCGR1A, ZPBP, MAP7D2, MAGEA12, ENTHD1, SUSD4, ACSBG2, HLA-DPB1, CASZ1, PLEKHD1, UBE2C, TRIM40, PTCRA, AKAP3, TEKT1, KLRC4, HILPDA, FAM111B, TIGIT, ARHGAP40, WSCD2, KSR2, TNFRSF9, ERVMER34-1, ENPP6, MYBPH, INHBB, KLHL1, NME8, ACTA1, PLPP4, GPR42, CENPA, BRINP3, HLA-G, ETV7, GNGT1, ACKR2, CDCA2, HMX3, TBX5, KCNH6, FGFBP1, CNTN1, GREM1, SYT1, TNNI1, BHLHE41, AQP5, BAAT, CDC25C, SAG, PCSK2, SFRP2, FIBCD1, DLGAP2, SELPLG, DPEP1, CCL5, SLC29A2, HSFY1, TUBA3E, MRGPRF, ST8SIA4, MUC6, CYP1A1, CPNE4, TMEM145, PAEP, VWA3B, ZIC2, TPTE, FAM78A, KNG1, PLEKHB1, HOXD13, FXYD4, EHD2, HAP1, RIMBP2, SLC26A4, TCN1, HHATL, UGT1A10, RAB7B, TH, ADGRG7, CYP11B1, CAPN8, CLDN19, LY6H, ADORA3, AGTR2, OTOGL, OR2A4, CRNN, SLC5A7, TBL1Y, CNMD, SPAG4, TGFBI, GRM8, ASB15, GALNT5, ITPKA, MYL1, TMPRSS6, FOXC1, ABCA13, SMYD1, ATP10B, SSTR5, HPSE2, CD3G, TIFAB, COL26A1, KLHL14, XPNPEP2, LCN12, UTS2, TMEM52B, CEACAM7, CRTAM, MTCL1, IL33R, H3C8, TPX2, HTR6, TUBAL3, CR1, TREM2, SFTA2, TF, AGR3, PDGFD, CLSTN2, STEAP1B, COL4A1, ACP3, TUBA3C, IGL, ALX1, RBM11, PKP1, SLC9A3, SNTG1, TMEM92, MAL2, CCL4L2, GSDMC, REG1A, SLC5A11, HLA-DQB1, ZNF488, RHBG, NKX2-5, PADI2, TACR3, RBFOX1, CHST6, CALML5, NR0B2, HS6ST1, RSPO1, SLC2A12, CX3CR1, FRMD7, RUMY3, SST, TCIM, MLC1, CD3D, ERICH4, HCRTR1, LHX2, CST7, PTCHD3, ITLN1, LGR5, MKI67, ORM2, MALRD1, PLD4, FAM167A, SHOX2, CDH16, IGSF10, AQP9, CD68, COL21A1, RNF223, GFI1, NMB, FAM163A, LILRB1, PNPLA1, NEXMIF, GLDC, PKD1L2, GPR141, SULT2B1, LIPF, TNNC1, CYP27B1, HJURP, TOX3, DTHD1, CTRB2, PHF21B, LAPTM5, MSC, CREG2, FUT2, LYPD6, KPRP, KRT81, FCRL3, COL4A3, VGLL1, ESRP1, PHYHD1, ADGRA1, ACAN, SLITRK5, MARCO, SLC12A5, CADM3, COL11A1, HLX, MAP6, TRIM9, SLC14A2, TUBB2B, LAIR2, COL1A1, PMCH, SLITRK3, SOST, RBP2, COL8A1, SLC22A7, FGG, COL4A4, MAL, FRG2C, CD5L, SHISA2, DNASE1, TCF21, MMP9, KRTAP17-1, MGARP, BCL2A1, NRXN1, CALCA, C1orf141, LZTS3, NPFFR1, FGA, TNFSF14, PLPPR5, CHSY3, PRSS22, UNCX, CA9, DAND5, GPR31, ASB10, TREML1, CYP4F2, CPNE6, BMP7, TEX15, CCSER1, ADGRV1, EPYC, KCNJ10, PIP, GNLY, SLC18A3, SFTPC, PRSS1, PPIAL4G, GRIA4, AMER2, SEMG1, KRT85, IL12RB2, SYNPR, KIF4A, CD36, SYN2, NNMT, HPGD, TPBGL, G6PC1, KLRK1, B4GALNT3, GDF6, SH3GL3, RTL4, GFRA4, PCDH15, CAPSL, FGF17, SLC16A5, PRELID2, DMRT3, SLC22A13, FASLG, CP, SLC13A3, AQP6, PPP1R1A, PFKP, HAPLN1, HLA-DQA1, DACH1, CTSE, BLACAT1, HSF4, TSPAN8, INSL4, MYH6, KCNQ2, TTC36, ASPM, PLA2G4D, SLC30A8, CCL23, SIRPB1, SCARB1, SPC24, GRIK5, CBLN2, CCL18, CSAG1, FBP1, TRAT1, PERM1, LTA, HECW1, ROS1, XCL1, HS3ST6, FAM184B, RAB42, GLOD5, FAM9B, LIPI, MAGEE2, PFKFB4, CST9, BARX2, NOS1AP, SLC6A4, ITGAD, MCM10, CRYAA, TAC1, CD300A, DPT, ZMAT4, MNX1, USP44, NOL3, RASSF10, ECRG4, RDH8, ADH1C, F11, SLC25A47, PFN3, HHLA2, SASH3, TMEM179, CHGA, OSCAR, SLC47A2, AGRP, KRT25, LAMA4, ADGRF3, PATE1, SIX1, TPSG1, AMZ1, SHBG, SLCO1C1, MYL7, TNFAIP6, COL28A1, UHRF1, AGAP2, DCLK1, MSR1, PAPPA, AKR1D1, FOXM1, KLK5, TSHR, ASPHD1, DEPDC1, APOB, ADCY8, FPR3, NXPH4, IGF2BP3, KIR2DS4, SATL1, UBASH3A, BSPRY, TENT5B, KRT1, APELA, CELA3A, DPPA2, IGFBP3, COXFA4L2, GZMH, SEZ6L2, SLC12A3, EFNA3, MYO1A, TRNP1, PNLIPRP1, PLA2G2D, SLC9A4, PCDH17, SH2D2A, EFHD1, P2RY1, NT5C1A, ASCL3, TNNT2, CCDC185, POU5F1, IL12RB1, CAV2, CKM, CBLC, BATF, C11orf16, SERPINA5, KIR2DL3, VCAN, KIF4B, CCDC177, FYB2, FOLR3, ATP1A3, ALDOC, SCTR, DAZ4, H2AC17, CLCA4, GBP5, MUC21, CFHR4, ANK1, LSMEM2, CD27, ASS1, SPDEF, PPDPFL, GPNMB, CORO2B, LGI4, LOXL2, CRISP2, TREM1, SPRR3, RTBDN, FLRT1, CXorf49, COBLL1, MOXD1, KCNMA1, SLC15A2, ATP2C2, PSKH2, GAS1, FGF10, LAG3, TLR7, LMNTD1, PGF, WNK4, PLXDC1, CDH18, CDH19, FBLN7, ASPDH, CDHR1, H2BC13, TYRP1, NTNG1, CNKSR1, CAV1, SPRR2D, TGFBR3L, OLAH, DUSP26, VWA2, ALDH4A1, SPN, XIRP2, KCNB2, KISS1R, HRG, GPC3, HLA-DQA2, SLC7A13, APOBEC3G, PLOD2, DNASE1L3, SLC34A1, MUC16, C9orf152, FBP2, ARRDC5, INSC, NEIL3, NPAP1, EGF, CAMK2A, GATA5, PROX1, PSCA, DCSTAMP, GRIK3, HOXB6, PF4V1, CD86, RIPPLY1, PPP1R3G, TMPRSS11B, CYP2B6, FUT3, PCDH9, HOXA13, SLC7A14, SERPINA2, SLC22A31, LGI2, CCDC146, FRMD1, TMEM278, SCG2, FGF4, RALGPS1, CSTA, ADIG, GPC5, PRRG2, PEG3, ZIC5, ADGRG2, FAM217A, ALB, NLGN1, SOX1, SLC2A7, DACH2, RBM46, GABRG3, PAQR9, CTHRC1, LAD1, SKA3, CXCL10, POU4F1, WNT7B, MMP13, TBX15, HMGCS2, TNFRSF18, SLC52A3, NPHS2, CPA2, CADM2, CCL4, FOXD3, PLA2R1, CCR6, CAPN11, SLC36A2, SPTSSB, APBB1IP, CELA2B, ELOVL2, CHRNA6, MT3, RPE65, MT1G, KIF20A, SLC22A12, CER1, SEMA5B, VSIG1, EDA2R, CLDN8, FGF11, TGM5, CD8B, NHLRC4, CLPS, ABCB4, ANLN, MRO, TMEM213, TFCP2L1, SLC4A9, HMHB1, PROZ, PNMA2, GGACT, AIF1L, HPCAL4, SSC4D, TMEM45B, MYF5, GMNC, CLEC12A, SH2D6, SLC17A4, SAA4, ADAMTS14, CXCL13, CRABP1, DEGS2, DTX1, MMP1, H3C10, ADGRE1, CAPZA3, RANBP3L, SPMIP5, SLC29A4, CLCNKB, AIM2, PIPOX, TBX22, LRRN2, BDNF, PCK1, HRH2, DNASE2B, CLUL1, INHBE, ADAMDEC1, AADACL4, CTXN3, DNAH11, VSX1, RASSF2, CHIT1, PDE1A, KHDRBS2, HMX2, CXCR6, TMEM61, MYBL2, NUPR2, PIK3R6, CPAMD8, CDON, SACK1B, XCL2, SEMA6D, SULT2A1, GOLGA6L7, L1CAM, EYA4, TAGLN3, FOXA3, CYP4F3, LYZ, IGDCC3, PRAME, SAA1, LPCAT1, CLIC5, HK2, PRND, CDO1, ITGAX, GOLGA7B, KRT36, ZNF395, ARSH, GABRP, ITIH1, KRT40, TRPM6, SCGB3A2, ADD2, CCL11, P2RX3, KLK6, COL5A3, SLFN12L, MMP16, HSD11B2, LY86, NR1I3, SACK1E, GJC1, KCNK13, KLK7, KCNJ1, OR2I1, NPY2R, GRHL2, CACNG8, AXDND1, BEST4, TAGAP, RBP3, IGFL2, TRPV6, CA10, SVOPL, MLIP, IGSF6, CD200R1, TMPRSS2, NETO2, GRIP2, AMY2A, TERT, JAKMIP1, RNASE3, ICOS, HOXB9, RNF175, ACKR5, BUB1, CLDN16, SIM1, ALOX15B, WNT8B, HES5, FRZB, CFAP74, PLA2G4F, CD244, AGMAT, CXCL11, MEP1A, HSPB7, KRT4, NRK, PPP2R2B, CD180, CXCR4, KIR2DL1, PTGDS, HPD, THEMIS, SLC13A2, C1orf116, PSD2, ETNPPL, DLX2, NXPH2, OLFML2A, CTSW, SOX11, LHFPL5, HOXB5, UTS2R, ITGAL, PRDM7, SPATA16, ERBB4, PDE10A, ELF5, PLIN2, LRRC14B, GPR15LG, NELL1, COL23A1, SYCP1, CCL25, ZNF804B, KLRG2, TMPRSS12, KCNJ2, NKAIN1, SLC4A11, MYBPC1, NMU, ADM, GSG1L, TREH, CEL, IL19, STRA6, PTPRO, DIRAS1, LZTS1, SLC9A2, PRDM1, DLX1, PYHIN1, PLEK, HS3ST5, CWH43, PRKAR2B, SFTPA2, NKX2-3, TLX1, PHYHIP, VEGFA, LHX9, SCD, IFNA14, TMEM207, TAFA4, DAZL, NPY4R, ANGPTL4, ZNF728, KPNA7, CCL20, PKMYT1, SLC2A1, TYROBP, RBBP8NL, ANKRD34B, TFR2, TCF24, FFAR4, ADH1B, AFP, PIK3C2G, OR51E1, PCSK1N, MCAM, OXGR1, RXFP4, WFDC10B, RRM2, PTGER1, GABRD, OVOL1, SLC1A6, ACOT6, TPPP2, ANXA4, TYRO3, NMUR2, SMIM5, PLXNA4, WDR49, ADGRF1, MUC15, CD3E, IL11, AMPH, RNASET2, ABAT, B4GALNT2, CITED1, PNLIPRP2, NDNF, KIAA0319, TESPA1, MAB21L4, TCEAL6, HOXC12, TMEM72, DDN, DLX6, CCN5, CCDC160, GXYLT2, DCANP1, LBP, CASR, ALDOB, CLDN14, CRB2, SLAMF8, TP73, IBSP, DCXR, CDK5R2, ARX, HOXB13, OTP, TNFSF13B, ESRRG, ATP2B3, SPI1, HOXB1, GAS2L3, AHNAK2, GTSF1L, KCNH3, SCN2B, LMX1B, MYH1, RBMY1A1, HAMP, CLEC3A, ADIPOQ, MYMK, KCNE1, PPEF1, ANKRD63, CDH4, PCDHB1, PVRIG, NPPA, NT5DC3, ACY1, LILRB4, EBF2, BSND, PRR35, ATG9B, FKBP10, NCR1, CYP3A4, CFAP77, ENTPD3, APOL5, PLA2G3, RUFY4, MUC3A, C13orf42, TEX11, RBMY1J, SKA1, MYH13, FAM216B, SCGN, H2AC13, MYF6, IRS4, NEUROD4, DHRS9, C3orf22, AOAH, NTRK1, CLDN10, FRG2B, MUC13, TACSTD2, TMEM132C, FSTL4, OLIG2, SLC37A2, CEP55, AVPR2, GPR50, TMEM190, FABP2, MECOM, TLCD3B, SIM2, CFAP100, APOBEC3C, NOG, PTX3, GPR82, CRP, RNF43, CD8A, RASD1, CIB4, ADAMTS16, SAA2-SAA4, PKHD1L1, IGSF11, SIRPD, GAL3ST3, AGXT, GPR174, CCND1, KCNJ13, PRIMA1, TJP3, CDH10, CDKN2A, COL4A5, FGF1, TFAP2B, DCN, SRD5A2, SPRR2A, LRRTM1, LMO3, ESRRB, RAP1GAP, SLC10A6, AQP2, CNGA1, EDDM3A, SOWAHA, BNIPL, SPTB, C19orf33, LINGO2, LDHD, CPA1, NOS1, SIGLEC8, WFIKKN2, CYP4B1, DBX2, ODAM, GH1, SMIM43, PPP1R36, TNIP3, SPINK13, AMELY, CNGA3, EPN3, CACNA2D3, KIRREL2, CRHBP, SOSTDC1, NUSAP1, CFAP73, SCN2A, CRCT1, E2F7, KIF18B, ZBTB8B, IL4I1, FATE1, EOMES, KRT13, SLC2A5, KCNK17, LTK, AP1M2, OR51E2, CLVS2, PDX1, SLC4A8, PLCXD3, KCNG2, OPN4, MUC22, SPIC, ADH1A, MELTF, VIM, FCER1G, SLC13A5, PTPRH, RNF150, TNFSF11, CTAGE9, PRDM16, WIF1, RALYL, MOG, MBOAT4, CDH3, BOD1L2, TRPA1, HAVCR1, HCRTR2, AURKB, TRIB3, SIAH3, S100A2, TNS4, MYOZ2, MAN1C1, NYAP1, CHGB, GAL3ST1, LPAR5, SLC22A6, SOX21, EPB41L4B, CHRND, PLK2, LRAT, PGC, ANXA9, MYO1G, ALPI, STC2, ARL14EPL, PLG, TMEM233, TMPRSS11A, SFXN2, SCNN1G, CDK18, MIOX, ATP8B3, MPPED2, DLX5, ATP2B2, AVPR1B, PI16, AGR2, PADI1, DPP6, SLC16A3, FFAR3, C3, IGLON5, OLFM4, PLP1, ABCA12, LRP1B, CECR2, DUSP9, FAM180A, ATP1A1, SIGLEC10, CTSV, FSHB, EPS8L3, WEE2, TMEM238L, CNTNAP4, NKX2-8, C1QL4, DTL, NCCRP1, PRR15L, APOH, TMEM45A, CD96, CSRP3, TM4SF19, IL20RB, SORCS1, IFNG, KRT24, GBX2, CALHM6, PRR33, APLN, PNCK, CR2, HAO1, EBI3, LOX, CD84, FOXE3, UNC5A, CD1A, TMEM91, DAZ2, SIT1, OVOL2, CLMB, MARVELD2, PTPRQ, CREB3L3, KIR3DL2, NPHS1, RS1, OLFML2B, CXCL5, CDC50B, BRS3, MT1F, ADCY2, PAPPA2, LCP2, TMPRSS4, NPTX2, SRARP, IL2RB, CFAP96, ZIC3, ACSF2, EGLN3, PRSS3, CBLN4, SLAMF6, DIO1, CLCNKA, RASD2, LRIT2, KRT20, EPGN, COL9A2, PLIN5, FN1, REEP6, ENO2, NUDT10, RPRM, EPO, SCNN1A, CHRNA1, CA8, CCR8, POU5F1B, GZMK, TMEM89, C1QC, PRSS2, WNT9B, SPTBN2, KCNH5, SORCS3, FAM222A, CCDC181, IKBIP, ZNF683, PSORS1C2, MRAP2, PTH1R, LCE2D, C5orf46, ZIM2, SLC30A2, PLAAT2, RASL11B, TTPA, MCHR1, CD300C, FAM81A, TEX19, CD300LF, DOC2A, GABRA2, TMEM178A, MS4A7, E2F8, CBLN1, MAPK4, PMP2, SLC4A1, STOML3, SGCZ, BPIFB1, LIPH, IFNA7, SNTN, SEMG2, CRIPTO, GRPR, AKAP4, SORD, RGS1, SOX10, ALS2CL, CHL1, KCNK3, DAO, PNMT, ADSS1, SCNN1B, GHRHR, CGN, ATP4B, TLR8, RGS5, TOP2A, SLC60A1, ANXA8, NOTUM, C1orf226, SAP30, PIEZO2, HTR3B, DMP1, GDPD2, PGLYRP2, UPP2, F2, IDO1, LRRC25, IRX2, LCNL1, DOK7, TTC29, ADAM33, CD247, TNFRSF4, DNMT3L, PSMB9, MPP7, FMO5, PCARE, COL5A2, KIF5A, VSIG8, IL21R, MYO3B, ACOT12, FAM169A, FABP6, GJA8, ISX, CBARP, RTL1, SYT7, EMX1, HELT, NFASC, CDH9, MELK, FOXB1, ADAMTS19, C1QA, GATM, CXorf58, GPX2, KCNN1, TFAP2A, FCGR3A, LHX1, ANGPTL1, HSPA2, LSP1, ALDH6A1, FOXJ1, SLC7A10, ZNF114, CSPG4, RAPGEF3, LYPD6B, MTNR1A, TMC1, TMC4, ABCA4, FABP7, CDC45, ADAD2, PSAT1, MYEOV, SPINK4, TROAP, HORMAD1, LRRC2, MUC12, SLC1A3, P2RX2, TMEM229A, NKG7, SIRPG, C19orf67, HPCA, B4GALNT1, GADL1, ASPNAT, SPATA13, GRM1, RAG2, CLEC2B, FRG2, SLC30A10, BTBD16, CTRB1, HAO2, KCNJ12, HLA-DPA1, KLK4, S1PR5, PCK2, LST1, HS6ST2, COX4I2, DIRAS2, KCNK10, SLC7A8, EPCAM, CLEC4M, NCKAP1L, ANKRD2, FDCSP, ZG16, PIMREG, HTRA4, PI3, BARX1, CELF3, GUCA2B, IYD, GATA4, P4HA3, SMIM31, DNAJC5B, HTR3D, IRX1, CCNP, CACNA2D2, EPHA3, VWF, APOC2, SLC34A3, NDST3, ZP2, ATP6V1B1, ITLN2, PM20D1, C1orf87, VAT1L, FMN2, SH2D1A, SYT12, KCNK9, IL17REL, RUNX3, TMSB10, TDRD5, OTOA, TRPV5, PLA2G5, WT1, EHF, GGTA1, TIPE2, GPR12, ADH6, CST1, CHP2, SH3GL2, NETO1, FGF9, CCR5, TTC24, ZP1, SLC14A1, CALB1, TRPM2, SLC22A8, SERPINE1, CELA3B, GABRA4, CNTN5, SMIM22, P2RX7, FREM1, PAGE4, GPR22, PPP1R1B, SLC5A2, MCCD1, DEFB132, VWCE, UMOD, PITX1, SLC6A3, PPP2R2C, RNF212B, NKD1, PLGLB2, CGREF1, HOXB8, CYP2J2, SPRR1A, CXCL9, GZMB, GGT6, HP, FAM3B, PREX2, ITGB2, SAA2, TINCR, XKR3, SOFU1, MYO3A, WNT7A, KLRC2, EN1, FABP1, C1QL1, HOXC13, DLX4, SIX4, FER1L6, SCGB1C2, SLC5A1, KIR3DL1, PLIN4, SLAMF9, EFCAB3, ESM1, PTHLH, DCLK3, ANO4, ZNF98, DNER, ANGPT2, BIRC5, GALNT3, SMIM18, PCSK6, VTCN1, SRGAP3, NRG3, SCGB1C1, SLA2, GP2, C1QB, BICDL1, IGFN1, MOGAT2, SNX20, DEFB125, POU3F4, PADI3, GPM6B, PNLIP, PRR15, TRDN, QRFPR, PROM2, DLK1, OLFM3, AICDA, ALLC, DNAJB13, SYNE4, INSRR, DRD2, LGALS4, IGSF5, SLC17A2, SFTPA1, CDH8, ARMH4, GPR15, COL4A6, CALML3, KCNA4, IQGAP3, CTSS, MC2R, HTR3C, ALDH3B2, IKZF3, CIROZ, PCP4, SHISA8, RAET1L, DLK2, C7, PLA2G7, SLAMF7, PDGFRA, MEIOC, CES4A, NPY5R, AFM, LILRA4, SFRP1, KCTD8, CHRNA4, APOLD1, TMEM74B, E2F2, UMODL1, MTURN, GUCA1C, GJA3, SLC16A1, SDS, SLC7A3, CIMIP1, RGS20, BIRC3, BMPR1B, DLL4, OVCH2, CPA6, PDCD1, M1AP, SPMAP2, RGS6, SLC6A17, LCE1C, C16orf89, SYCN, HLA-F, OR2C3, NXF3

Column: mmc2.xlsx-KIRP-gene
Caption: Supplementary data 2
Genes (1684): ASPDH, KCNA1, C10orf71, SLC6A19, UMOD, APOC2, CCL16, UPK1B, DRD2, UMODL1, RBP3, FAM222A, SYCE1L, GSE1, CLNK, FABP7, PGC, PAQR9, AGXT, RGS20, FRG2B, CYP1A2, OLFM4, TMEM178A, TYROBP, GRM1, C1QB, C7, CASR, USH1G, GJD2, NBL1, ABCA4, C11orf96, BIRC5, ALS2CL, RXRG, DACH2, PLEKHS1, TNFRSF10C, HS3ST4, FDXR, ANK1, SLAMF9, DEPDC1, OMD, CYP11B1, KCNN1, CST1, KCNJ10, INSRR, PTGS2, RAD51AP2, SLC26A4, PGR, FAM180A, PROM2, SOX3, CLEC4M, SLC13A3, SUSD2, TNFSF12-TNFSF13, CCK, TLR7, FHL1, WSCD2, CST2, PLEKHD1, MRPS6, SLC4A1, CLDN16, PNOC, PIWIL1, INSYN2A, CLDN19, PADI1, ELF5, HYAL4, KRT13, MEOX2, GNG8, MTTP, DLGAP5, TOGARAM2, PPFIA2, TGM5, GJA5, SLC5A2, COL24A1, FBLN7, NANOGP8, CYP4B1, PYGM, CAMK2N2, RANBP3L, HRH1, RBP4, FLRT1, COL17A1, NPPC, HSPA12B, ELSPBP1, MYO3B, AHNAK2, TUNAR, MRGPRF, GRIK2, GPRC6A, XDH, STAC2, CHRNA6, SATL1, KRT23, MYH7, WNT5A, ARX, MMP20, SAA1, DNMT3L, CA8, KCNK10, C1QC, CYP2B6, CLEC3B, MYBPC1, BTNL9, SCARB1, SMIM18, GP2, SPRR3, DRD1, HBB, GATA5, UPB1, CHRNA1, GABRB2, TNIP3, TNNT1, OVCH1, ART1, PFN3, CHRM3, TTR, PYCR1, IGSF10, GABRR1, SULT1B1, MAFA, CNTN1, DOC2A, SLFN13, SPDYC, MYO1H, KIRREL2, HCRTR1, MRGPRE, FOXE3, TNNC1, KRT4, RXFP2, HSD11B1, TACR3, LRIT3, CALCA, ANKRD34C, RHCG, SLC23A3, RAPGEF4, FNDC9, HOXC11, KIAA0408, IZUMO1, MORN5, HEPACAM, CLDN14, CTSE, GABRA4, CDT1, HOXB1, AVPR2, NR4A3, C6, CDHR1, SPAG4, LILRB4, RUNX1T1, ATP4B, INSC, ABCA12, NTRK3, TCN1, SEMG2, ITLN1, FOXI2, WFDC5, SLC17A2, GPR15LG, KLK1, TRABD2A, GDAP1L1, APOH, MYO1A, CRIPTO, TSPEAR, CATSPER1, MUC21, NHERF2, BTBD16, LRRC4, GPR17, KRT20, CCL11, TEX15, TEK, SLC12A1, GDF3, OTOG, FCGR3A, KRT25, IRX1, JPH4, CASP12, HOXA13, DCN, TMEM45B, TNFSF9, PRMT8, TCF24, DCSTAMP, RDM1, SLC22A8, ZNF804B, MUCL3, SLC16A5, ATP8B3, MTURN, LRRN4, TCEAL6, CAMK2A, DGKI, ALB, CHIT1, TMEM204, CLCNKA, ETNK2, S1PR3, SLC8A2, KRT12, GJB4, SULT4A1, PNPLA3, WNT9B, CLDN1, GPRIN1, IL17B, C16orf89, RUMY3, FAM107A, FLRT2, AQP2, SLC12A5, TSPAN7, AMPH, ODAM, ADRA2B, DTL, OLIG3, CA9, NCAN, ADAMTS6, LAPTM5, AKR1C1, ATP6V1C2, DSG4, FGF1, SSTR2, CYP27B1, IFI27, CITED1, LCE1C, VSIG8, PNLIP, FER1L6, HK2, GCOM1, FRMD1, ALK, AQP6, VCAN, SLC7A8, GATA3, SLC2A12, CLXN, PCDH15, AMIGO3, ENDOU, NR4A1, CPLX2, DSG1, PLPPR5, SCUBE1, PGA3, SLPI, SERPINC1, SPSB4, LRRC52, CELA2A, GPR150, CA10, SCN4A, LY86, MYF6, HOXC13, NR2F1, ZNF366, CLEC4G, ADORA3, MYOM1, RAET1E, KMO, NMUR2, NEIL3, ITGB2, NXPE4, NDNF, PLN, DUSP9, SLC7A10, PLIN1, FBXO40, LAMC3, C1orf87, MYO18B, RBP2, HHATL, GPM6A, CEL, CLDN3, UNC13C, STMN3, OXCT2, PDGFRB, MYL1, LGR5, MEGF10, OTC, SST, ANK2, TRIM6-TRIM34, EEF1A2, LPL, RAP1GAP, PCDH11Y, EPPIN, ZIC5, PRODH2, OLAH, BRS3, CELF5, CDH3, CFAP77, RIMS2, FABP1, DACT3, DBX2, SRARP, SNAI2, FXYD1, KCNH8, CADM3, HOXD3, LDB2, BUB1, HAND2, KCNA4, MET, TRPC6, KCNJ4, CEACAM1, PDE10A, GALNT15, PDZD2, PAH, AADACL4, G6PC1, RHEX, PNLDC1, FAM162B, ART3, WDR49, ERVV-1, PROK2, GPIHBP1, GDNF, ADH1B, ACOT12, NPY2R, SYT12, CLEC18C, SELP, ACP3, PCDH18, GABBR2, CYP3A7-CYP3A51P, CCND2, FOXA1, TMEM207, CYP4F2, OR1L8, GRHL2, ERBB4, DNASE2B, NPBWR1, SLC34A3, SLC6A15, CHP2, HMX3, TFAP2B, RNF186, GALNT5, ATP6V0D2, RASGRP2, DPP6, NR1I3, MYO3A, F12, RIMKLA, DEFA1B, ERN2, FDCSP, FUT1, ERFE, PLP1, DNASE1L3, WNT8B, IQGAP3, OOEP, GGTLC2, GSG1, HSPB6, ROS1, BRINP2, KRT86, HPD, TMEM238L, TXLNB, MYH6, CR2, MUC15, RNF152, NYAP2, NCAPH, CDC45, HAO2, MUC20, NOS1AP, AQP3, ASPM, KIAA0319, XIRP2, PDLIM2, ADAD2, EGF, OCSTAMP, TTLL2, SYT6, NNMT, MSX2, AICDA, EHF, CAMK1G, FRG2C, ADCY2, LRRC55, TRIM40, VSTM2L, UHRF1, METTL27, BNC1, AGTR2, TACR1, SNCAIP, TMC1, COL4A6, CLPS, PIK3C2G, TMPRSS11B, C7orf57, CNTFR, USHBP1, ENTREP2, GINS2, PCSK9, LYZ, CD8B2, HOXD4, FKBP6, INHBE, SPTB, C14orf180, LPAR5, TMEM270, PKHD1L1, CCL14, NRXN1, C1QL4, TNNI1, MYH2, CA4, GRM8, BCL2A1, NOVA2, TREM1, F2RL3, SLC13A2, HMGCS2, SLC7A11, PCOLCE2, SYT7, LGI2, ATP4A, NR0B1, MFSD6L, XKR4, CLMB, IGFBP6, ARC, ARG2, CKAP2L, ASB15, C11orf16, FFAR4, DGKB, KRTAP5-8, ABCB4, DNAJB13, PRR16, RAB42, SLC37A2, C19orf33, AURKB, TMEM255B, PTPRT, GABRG1, APOBR, GPR143, HRC, TLCD3B, H1-4, FOLH1, TMSB10, CATSPER4, NRN1, TMEM61, LBX2, RNF112, CFHR1, MUC19, BIRC7, DDN, NXPH2, CLIC5, PPP2R2C, HBA2, IGFBP2, CYP1A1, FCGR1A, ITGA10, DAZL, PI16, B3GALT5, ADAM33, MKI67, MYL2, HSPB7, MAB21L2, IL20, RNF150, MPPED2, STAP1, VSTM2B, MUC6, A1CF, COXFA4L3, HLA-G, DNASE1, SLC12A3, GRK1, KRT36, SCNN1B, TRPM8, HMX2, NOTCH4, NRAP, NEK2, APBA2, UNCX, TNNT3, FSHR, PHF21B, VGF, LGALS12, GC, CD68, GMNC, ISX, ACSF2, INSL4, DHRS9, TTK, MEIS2, OTX1, SLC5A3, TM4SF4, PIGR, MCM10, ATP6V1B1, NPPA, CDC25C, SCARA5, CRIPTO3, RDH12, MT1X, FRMD7, PLCXD3, CST6, CNGA1, KCTD4, IRX2, PRSS35, NLGN1, PPP1R16B, NPFFR2, TIMP3, SPINK13, ERP27, GRIA2, XKR7, CDH10, SLC9A4, PRSS21, LMOD2, HSD11B2, ADCY4, HPGD, CALML6, CLIC6, CCBE1, CTXN3, CNN1, APOC1, MDK, KBTBD12, H2AC25, PPP2R2B, POU2AF2, SACK1B, KLHL40, BDKRB1, TRIM63, SLC5A7, LCN6, ALLC, PSCA, HSPA2, BPI, NDST3, FABP6, FIBCD1, CCL18, TBATA, UNC45B, TNFAIP6, CDH19, PRSS1, STRA6, GRM5, PLA2G2D, HTRA4, SERPINA12, CLU, AFF2, AMACR, KIF18B, SHISAL2A, CHAC1, NKD1, MAB21L4, CD180, FLT4, CACNA1C, GKN1, SLC9A3, ADGRF3, KIF14, GREM2, GLTPD2, TMEM178B, GRM3, GALR1, PDZRN4, TFPI2, ZP1, TMEM92, TMEM196, SCN7A, TMPRSS6, EDA2R, EXOC3L1, PTGIR, MYH1, KCNQ1, HAO1, ODAPH, NLRP9, GAD1, HJURP, SLC5A12, PHLDA3, KDR, LBP, PRSS3, GSTA2, WNT6, SCG5, OXTR, NMRK2, SVEP1, RDH8, TRPC3, ASPG, GGT6, RXFP1, CPB1, S100A12, ACKR5, SFXN2, ASS1, SPATA31F3, ATP1A2, VIT, RGPD3, DCLK1, CLCNKB, LRRC20, MUC16, PTCRA, WEE2, LNP1, TRAPPC3L, TRPM6, ZIM2, MUC3A, SPATA12, SOX11, PI3, DLGAP2, GALNT17, KCNV1, CBARP, KRT222, PIP, FCN2, FOXE1, CRYAA, OPCML, CTSS, AFAP1L2, TCEAL2, ITPKA, HRK, ADAMTSL1, ADD2, MYZAP, OTOA, CCN4, OVCH2, LRRC70, C2orf72, TMPRSS4, SIRPB1, HTR3A, CFHR4, SNAP91, CAV3, ADGRV1, CDSN, CYP4F3, SPAG5, RALYL, ADGRF5, ADH1C, MELK, SUSD4, SPATA31C2, SLC7A3, OGN, CHRNA4, NHLRC4, CTRB1, KRT81, XAGE2, LRRTM4, KCNS1, DNAJC5B, GCGR, CMTM5, FAM3D, KRT85, SYNPR, IL33R, SLC60A1, LGALS9C, ARAP3, PTGER3, IYD, PARM1, GAPDHS, LRIT2, SLC22A13, NT5C1A, EMILIN3, LCN2, NTRK1, SLC14A1, PKMYT1, IRAG1, MT1M, INPP5J, SEMA6D, SYT5, MESP2, FAM217A, FAM184A, TRARG1, SLC16A6, SPINK1, TPX2, KLHL3, CD207, ANGPT1, CLDN8, DAAM2, HOXD10, FCN3, PPP1R3G, XG, TCF21, NPHS1, RAG2, TFCP2L1, BCHE, ASCL3, ALDH6A1, INMT, RIMBP2, H2BC18, PTX3, DPT, PXDNL, PDE2A, WDR38, B3GALT2, KRT72, SMYD1, QRFPR, AKR1C2, PIPOX, CD34, PRL, C1QTNF7, ERVMER34-1, FABP4, IGDCC4, CYSLTR2, SEL1L3, UPP2, ESRRG, ANGPTL3, AMY2A, MB, DPYS, HHLA2, CDC20B, SMIM5, C19orf84, BBC3, CRB2, NEFL, ERVV-2, PKD1L2, KCND2, MYOCD, GYPB, CEACAM8, MME, MS4A1, LRRC71, GPR4, KLK5, CSRP3, SLC13A5, GABRA2, GSTA1, IKBIP, DMRT2, SDS, AXDND1, EBF2, TREM2, ATP12A, SLC1A6, LHX9, IL20RA, PRKCG, FGF5, GSTM5, SLC7A14, ABI3BP, ANKRD63, UCN2, FAM169A, MYLK3, THY1, TBX2, HOXB13, MT1G, NEFM, SELENOV, CAPZA3, DEFB132, NPY4R, GPBAR1, CSAG3, TCP11X1, RBBP8NL, C3, NPAP1, SOSTDC1, ANKRD30A, H3C8, POGLUT2, PTCHD4, HPSE2, CLCA4, MMP11, SLC26A5, TBX3, RASGEF1C, NEUROD1, SOST, MRLN, GFRA3, MYL7, EHD3, ACRBP, NSG2, IGSF6, HTR3C, PTGFRN, GABRP, SYN3, MYOZ1, DES, LCNL1, MSLN, RGS6, OTOGL, ARHGEF26, UNC5C, CALB1, ACSM1, IGFBP5, PLCG2, AKR1B10, IL13RA2, SLC26A7, PEAR1, FBP1, COL25A1, PRSS22, MARCO, ANLN, TEX11, PBK, HAVCR1, CCKAR, CENPVL1, ASB10, CRISP3, ZNF521, ITGAX, MECOM, CD300LF, MUSTN1, DIO1, ADAMDEC1, CACNA1S, ECEL1, DAO, ANXA13, DNTT, CELA3B, ODAD2, PAK5, RSPO1, PSORS1C1, TMEM200C, PIMREG, FRG2, ACSBG2, SLC14A2, CYP4A11, PDE1C, ASPHD1, SNTG1, EREG, ATP2B2, ERICH4, VWDE, AGTR1, TAL1, GAL3ST4, TMEM52B, LMO3, COL23A1, KRT17, VIP, H4C11, NMU, SLC24A2, CALB2, HCAR2, CYP27C1, GARIN1B, CELA2B, WT1, SLIT3, DRC7, C13orf42, KCNB2, ADAMTS4, ADTRP, TMEM72, CELF3, CDKN1C, PKD2L1, GUCA2B, CPA2, HSFY2, ARHGEF15, HS6ST3, TMEM174, CHRD, KDM5D, MUC12, MYH11, LIPC, GOLGA7B, C8A, ASCL4, CALML3, SHANK3, TBC1D3E, SFRP1, ANXA1, MYOZ2, SEMA3G, PLCD3, ZFP42, PLCL1, GJB3, EFCC1, CFAP276, CPNE7, RAMP3, SERPINI2, GSG1L, RASD1, HAMP, TIE1, DEFA4, C9orf152, SRCIN1, SIAH3, DNAH3, PZP, CARTPT, EPO, GPC5, USP9Y, E2F1, KCNJ9, ADAM7, BARX1, MYCN, GADL1, TNFRSF9, LYVE1, TRPV6, CRISP2, MSMP, SLC43A1, ZMYND10, LRRC46, SPC24, RGS1, PNMA2, MT1H, PCLAF, KCNC4, ZPLD1, DLX4, DRC1, IQCJ-SCHIP1, HTR1D, ECRG4, CHCT1, BMP5, REG3G, GAS1, BSND, ASPNAT, MAN1C1, SPTBN2, NCCRP1, GH1, SLITRK3, ATP1B2, FOXC2, SIGLEC8, GPX3, SH3GL3, PRSS55, RAB7B, SLC45A1, SPATA16, SLC5A11, CEP55, KIAA1210, PCARE, SVOPL, LRFN5, VIPR2, MYBL2, AGRP, ASIP, NTNG1, LHX1, PLA2G4F, PRR35, DNAH2, SLC52A3, TGM7, POU3F4, KPRP, PEG3, FOLR3, SOX17, SLC25A47, CSF3, TPPP2, PAGE4, SLC34A2, GPR12, SERPINA5, MAST1, LSMEM2, TNFRSF12A, CRABP1, CREB5, LYG1, FOXI1, CTSV, SEMG1, BNIPL, STEAP4, LPA, SAA2, SEZ6L, WFDC12, RHBG, TOP2A, KLK4, C4BPA, ANKRD18B, HELT, TM4SF19, FXYD4, MTCL3, LMOD1, SHISA8, FREM1, SPON2, DCC, CD86, CTCFL, SYN2, CLVS1, RASSF9, TMPRSS2, CHRNA5, SALL3, ZNF750, IGFL2, NRK, LSP1, CDH22, PROX1, DAZ1, IGFL1, PNLIPRP1, NPAS4, DPEP1, PTPRH, TYRO3, FGF9, ALOX5, TUBB4A, DLK1, PLGLB2, ADAMTSL2, HHIPL2, SGCZ, RNF212B, LDB3, MOGAT2, EPB41L4B, SHOC1, CDH6, SPON1, SYT14, EGFL7, RELN, IDO2, EPGN, MRO, XPNPEP2, TRIM9, GDF5, GRAPL, CACNA1E, EYA4, ADAMTS14, DIPK1B, C5orf46, PTGER1, ENPP6, SLC7A13, FBN3, CCL23, MNX1, PCDH9, CXCL6, OLFM3, COL7A1, EN2, SULT1C4, APOD, ITGB8, ADAMTS19, KLHL33, CER1, KCNH2, SAA2-SAA4, TECRL, TRPM5, ZP2, KRT33B, IL11, LMO1, PITX1, CFAP100, HEPACAM2, CACNA1H, HS6ST2, TENM2, VSTM2A, ALX1, SLC22A7, AKR1B15, TREML1, DAW1, PDE4C, ITLN2, KCNE1, HSPB3, ZP3, FOXD3, MCCD1, UBE2QL1, CSMD3, PLA1A, SUSD5, LIPF, KANK4, KIF4A, CCM2L, GPR37, NEURL1, ANGPTL1, TRPA1, MYOC, H2AC13, CALHM4, SCEL, NKAIN3, TMEM130, CIROZ, CLDN11, PAPPA2, CLGN, PLA2G3, VSIG1, PCK1, LAMA3, SOCS2, ST6GALNAC5, CYP4Z1, NUGGC, MYBPH, GJB5, NR4A2, GAPT, SCNN1G, PCP4L1, CDKN2A, GNA14, MMP9, CRNN, PTPRO, FBP2, TBL1Y, NELL1, KCNN3, FMN2, RSPO3, ALDOB, CKM, GGACT, GNB3, PYY, FAM3B, F11, DNM1, ATP6V0A4, RGS11, CCKBR, OXGR1, XKR3, HSFY1, ZG16, PNPLA1, TPK1, FYB2, ATP6V1G3, SLC6A2, KCNS2, DDX3Y, PTPRB, TUBAL3, CDH4, SFTPB, CCL17, HPCA, APBB1IP, UNC5A, ADIPOQ, SULT1E1, SELE, SSUH2, EMCN, NUDT10, PLD4, CYP4A22, TYRP1, GPR22, CELA3A, PGAM2, ADRA2C, RASIP1, SLC4A9, SIM2, TNNT2, MYCT1, APOC3, KIF26A, APCDD1L, PSORS1C2, IQSEC3, CRHBP, BEAN1, DEFA3, CERS1, HPCAL4, C1orf226, GHR, HPR, ONECUT2, KRT73, CALHM5, FAM110D, KCNN2, CIDEA, MGAT4C, SOX18, CNMD, PNMT, NPHS2, CLEC3A, PLPP2, KRTAP1-1, ST8SIA6, DDX25, IGFN1, CTSC, PLG, PROZ, SOX8, PPP1R14A, GRAMD1B, LOXHD1, NFASC, NUPR2, REN, CPN2, LIMS3, PRDM16, TIMP4, GRIP2, DUSP26, ST6GALNAC3, AKAP4, TRDN, PTPRQ, MASP1, LGSN, ST8SIA5, TMTC1, CGNL1, CDC50B, VWA5B1, KCNT2, EN1, PCSK1, CLEC5A, C11orf87, MSC, ADRB1, CYP4X1, CGA, IGF2BP3, LRRK2, DPYSL5, RFX8, HRG, ACTA1, C19orf81, NES, RGS8, PRSS2, H2AC11, FAM151A, CTRC, LDLR, SCTR, PLA2G7, ELOVL2, ADH4, PMP2, CFAP20DC, ZBBX, STAB2, PLA2R1, CDA, TSPAN2, GPC3, GYPA, EFHD1, ITIH4, PI15, KRT27, CHI3L2, NEXMIF, SERPINE2, ACOT6, DACH1, CDK5R2, TMEM163, PURG, NXF3, ATP1A3, HGFAC, PM20D1, HS3ST3B1, CNTN6, IGDCC3, PRSS57, PKNOX2, CPNE6, C1QTNF3, P2RX2, GPNMB, RTP3, NTS, SCUBE3, PYDC1, TMEM190, CENPA, ITGAD, MS4A10, LRRTM2, C1QA, PID1, CPA1, AFM, EPS8L3, ASF1B, TYR, LILRA4, ALOX15B, OSCAR, PLAT, HIF3A, VAT1L, C22orf31, SCGN, EXOC3L2, TTC36, SORCS2, LMX1B, HCRTR2, TNNI3, CCL28, FHL5, CD1A, RRM2, CD5L, HS3ST2, SLITRK5, CRYAB, TBXA2R, BDKRB2, CRCT1, CDH17, PF4V1, HBA1, HMGA2, SKA3, BHLHE41, UBE2C, ROBO4, CASQ2, KCNJ6, H1-7, PCK2, NUP210L, PNLIPRP2, SFTPC, FGF7, HECW1, PRAME, RASL11B, TMC5, B4GALNT3, KNG1, CNFN, TMEM151A, KLK7, PPP1R3A, ZYG11A, IL19, HBM, NOS3, ITGA8, PODXL, FAM184B, PRDM12, OLIG1, SLC28A2, HCN1, KCNG2, FCGR2B, ABCB5, ZNF488, CYP8B1, FLG2, ANXA8, GDPD2, TBX15, SLC34A1, LRRC10B, PGBD5, SLC36A2, LILRA2, SLC6A20, CXCL5, TMEM252, CD70, IFNE, BHMT, NTF3, SOX7, LRRC2, SEZ6L2, ERG, CPAMD8, KRT2, DLL3, TMEM213, SLC7A9, DUSP2, PDGFRA, SLC4A8, ADH6, SHOX2, SPAG6, ASB5, ADCY1, GFRA4, SGIP1, BMPR1B, UGT1A9, ESCO2, KIAA2012, AQP12B, WNK4, GPR87, SFRP5, RNASET2, AVPR1A, SLC8A1, KIF20A, COL6A5, PXDN, NXPH4, PGLYRP1, KIF5C, FZD1, AGMAT, SLC22A12, TMSB4Y, SYP, ATP13A5, NR0B2, RGS7BP, KRT1, KCNJ1, DEFA1, GCKR, SOX10, AOC3, EPHB3, GJA3, IL12RB2, TSPAN8, SNAP25, SFN, ANO4, FGF10, SLC52A1, S100A2, DEFB124, STON1-GTF2A1L, RERGL, MAPK4, GATA2, STC1, TTPA, SLC22A31, HBQ1, NOS1, SPHKAP, ESRRB, SCN1A, RORB, TRPV5, MUC22, NEGR1, CAMKV, TCL1B, RIPOR3, CTRB2, RHBDL3
